Paper: PMC8804620
Source: Rummagene, which extracts columns of genes from supplementary tables. Genes are given as human symbols even where the study used another organism, and not in the table's order.

Column: FEB4-12-538.nxml--Gene_name
Caption: compared with the control group (Fig. 4A). Of note, SNP significantly promoted S‐nitrosylation of SOD**1**  The apoptosis‐related proteins with S‐nitrosylation siteIKBKBLMNACTSDCAPN1CTSLCTSBCAPN2NFKB1CASP3ACTBACTG1TUBA1BTUBA4AXIAPRELAMAP3K5TUBA1CPARP4
Genes (18): ACTB, ACTG1, CAPN1, CAPN2, CASP3, CTSB, CTSD, CTSL, IKBKB, LMNA, MAP3K5, NFKB1, PARP4, RELA, TUBA1B, TUBA1C, TUBA4A, XIAP
